Paper: PMC3365363
Source: Rummagene, which extracts columns of genes from supplementary tables. Genes are given as human symbols even where the study used another organism, and not in the table's order.

Column: 13148_2010_Article_3.nxml--Histone_classes
Caption: In mammals, a total of **1**  HDAC classification depending on sequence identity and domain organizationClass IHDAC2HDAC3HDAC8Class IIHDAC5HDAC6HDAC7HDAC9HDAC10Class IIISIRT2SIRT3SIRT4SIRT5SIRT6SIRT7Class IV
Genes (14): SIRT7, HDAC9, SIRT2, HDAC2, HDAC8, HDAC10, HDAC7, SIRT4, HDAC5, SIRT5, SIRT6, SIRT3, HDAC6, HDAC3
